Paper: PMC12824659 (part 6 of 9)
Gene lists read by software from the paper's tables and supplementary files (Rummagene). Names were converted to human gene symbols, whatever the organism studied; row order is not kept.

Column: BLOOD_BLD-2024-027692-mmc9.xlsx-Zhang_et_al-Unnamed_52
Genes (429): GON4L, HYPK, RNF10, IFT46, MYADM, HNRNPU, PPP1R12B, FADD, PIGA, TMEM67, KDM4A, ZNF550, RSBN1L, NRF1, ANKRD42, NSFL1C, RPP38, EIF4A2, HMGCS1, TGIF2, PRPF38B, F2R, RASGEF1B, ADPRS, PARD6A, UBE3A, DRAM1, P2RY11, HSD17B7, TXLNG, PURB, TXNDC9, ATP2B1, ACTR8, MYO15B, PPP6R3, ETS2, ZNF628, TFG, BDP1, PLA2G4A, DNAL1, PBDC1, KANSL3, RBM6, YJU2B, ASTE1, ZNF629, SLC25A29, PTGER2, NUFIP1, PGAP1, PRPF4, PPM1D, CNOT2, SAP18, DDX51, CDKN2AIP, CRIP2, ADAM17, TRIM27, SIRT1, MRTFA, FSTL3, HMGXB3, HUS1, ZNF10, SWSAP1, PROCA1, SLC25A33, RPS6KA5, ZNF654, PSMC6, SPNS2, RGCC, PGM2L1, CREB5, OSBP, NPTX2, C2CD2L, DTX3, TRIM23, TFB2M, AHR, FAM13B, SUPV3L1, TIMM23, CHMP1B, ZBED5, SETD5, ANXA1, PRDM8, PAFAH1B1, WDR73, VCPKMT, MTRF1, SMNDC1, KDM2A, NFKB1, PATZ1, AEBP2, LENG1, ATP1B1, OTUD5, ARG2, COQ10A, DDX28, PPP1CB, RERE, TRIM39, ZDHHC1, DDX55, RHOH, IVNS1ABP, RUNDC1, TERF2, WRNIP1, ZNF266, PPP2CA, SIK3, TAGAP, IFT80, GPATCH11, BTN2A1, KANSL1, NEU1, KTI12, ZNF571, ATP2C1, TRA2B, SESN1, YTHDF2, ANXA2R, HERC1, TRA2A, ZNF219, BIN3, ECD, CHORDC1, MAP9, MCL1, ZNF394, ARID4A, ZNF689, ZC3H15, SYNGAP1, ETV5, FDX1, ARHGEF40, SNAPC1, MED17, RBM48, UTP6, RC3H1, ARIH1, DPM1, ANKRD54, TBCC, RBM4, TRPS1, TSPYL4, GTF3C4, HSH2D, SQLE, CCDC174, IDS, ZCCHC18, MAPRE3, TRIM11, CCDC6, VTA1, TTC9C, CIPC, ABCD4, CNST, ASB7, ATXN2L, FAM193A, CPNE8, NDE1, MTRF1L, ZNF600, SMARCA5, LATS2, ZMYM5, TOE1, RRP12, ZNF317, IP6K2, UBE2Z, IL27RA, ZNF561, RRN3, FBXO34, PAF1, NAB1, GCC1, MID1IP1, RAPGEF2, ZNF3, RIOK1, ENKD1, BLZF1, EIF5, LRRC37A2, ZNHIT2, POFUT2, GOLGB1, ZBTB35, LRRC8B, POLR1B, SARNP, FAM169A, MED31, FKBPL, ATG16L2, DYNLL1, WEE1, BUD13, POLG, BUD31, KLF6, MTF1, TEC, CCNH, CWC25, CSPP1, DUSP10, FBXL13, TTLL5, DPF1, PDCD7, LRCH1, PILRB, DYRK1B, MBD4, DERL1, FOSB, WDR6, NSUN4, REV3L, ING2, ADNP, POLR1C, DXO, SLC17A9, RIT1, PIM2, PHF23, ZNF426, MOK, TMEM43, FBXO11, ZNF257, ZNF574, DNAJB6, HIPK3, DUSP6, TUBA1A, LUC7L, PER1, DPYSL3, CLK3, MUL1, ZC3H11A, CHRFAM7A, ZBTB11, COPS2, CYB5D1, JMJD1C, PPP1R15B, SAMD4B, UBQLN1, ELF1, GTPBP10, YPEL5, SUPT7L, GTF2F1, MBNL1, MNMIP1, ZDHHC13, PPP2R2A, TOB2, PPP1R35, CLK4, ATXN7L3B, TSC22D3, RPGR, ARL4A, WSB1, ZNF263, UBAP1, TMEM11, PABIR3, SPATA2L, ZNF692, DDX10, DYRK3, MATCAP2, IRGQ, ARMCX1, RHPN1, MED19, DNAJA1, GOLGA8A, ATXN2, CITED2, SERAC1, DDX20, ZNF562, NFKBIB, MRFAP1, NPEPPS, ULK4, ENGASE, CHST11, ZNF790, FASTKD2, CLK1, ZNF195, LRRC27, AKAP8, DSTYK, SH3BP4, UBE2N, ARID4B, TRMT10C, PIK3R4, SLC10A7, RBM14, DYNLT5, HSPH1, SACM1L, SPAG1, TM9SF1, NRDE2, YDJC, AHNAK, CNTRL, PPIL4, PNP, GBF1, ZNF432, MOBP, INSL3, PPM1B, TSEN34, RANBP6, SCAND1, CASP10, RBM12, ALG13, WDFY2, RFX2, EREG, BFAR, DNAJA2, COL24A1, MAPK8IP1, PUM1, SLMAP, IFFO2, WDR74, ZFYVE1, SAFB, ATG7, RNF41, ZNF496, MED25, GOLPH3, CCNYL1, RSRC2, RABGGTB, STRN3, ENDOV, ZDHHC6, ZNF24, BAG5, AP5M1, DYRK1A, POLG2, TOR1AIP2, MCAT, PNKP, B9D2, ZNF846, SPATA2, ALG2, RBM5, PRXL2C, CELF1, TMX4, IGHMBP2, SART3, LTV1, ANKRD28, MORF4L2, TP53BP1, IRAK1BP1, RXRB, CA5B, DNAJC27, FOXN2, MEIS1, RNF113A, TRAF5, TRMT44, NKRF, FBRS, JUN, IDH1, TAF1D, DENND4A, KDM3A, MGAT2, FOXJ1, IPO11, SAFB2, DNAAF2, MAPRE2, ZNF667, NOP2, HBP1, HIPK1, NAA35, KLF4, AMPD2, NAA15, PPP1R15A

Column: BLOOD_BLD-2024-027692-mmc9.xlsx-Zhang_et_al-Unnamed_53
Genes (25): CLDN10, EAF2, CRYGD, PRSS57, NPDC1, PRAM1, ABHD17C, NIT2, C1QTNF4, MGST1, RAC3, CEACAM4, AGPAT2, GPT2, SLC17A9, SPNS2, DHCR7, MAPK12, ERLIN1, TRH, TRIM14, NAALADL1, CALR, FAH, NPW

Column: BLOOD_BLD-2024-027692-mmc9.xlsx-Zhang_et_al-Unnamed_54
Genes (17): NPDC1, UCHL1, ST3GAL4, CLDN10, TRH, GPT2, CALR, AGPAT2, SPNS2, CPXM1, NPW, C1QTNF4, RAC3, MGST1, NAALADL1, DRAM1, PHGDH

Column: BLOOD_BLD-2024-027692-mmc9.xlsx-Zhang_et_al-Unnamed_55
Genes (64): ABHD14A, C1QTNF4, SLC75A1, ZCCHC18, GPT2, IGLL1, EREG, KBTBD11, AZU1, CPA3, CALR, DRAM1, FAH, RNASE2, CLEC11A, HGF, CLDN10, SPNS2, RNASE3, UGT3A2, ERLIN1, NANS, SND1, NTPCR, VAT1, EAF2, NPW, PDIA4, PDIA6, PRTN3, NAALADL1, FBLN5, P4HB, HYOU1, CST7, CEACAM4, BEX1, DHCR7, MTARC1, ELANE, RAC3, CTSG, TRIM14, CSF3R, DIAPH2, STT3A, PRSS21, CHRNB1, ZDHHC24, EDEM2, MANF, RAB32, TRH, MPO, PRSS57, FKBP11, XPOT, SDF2L1, SLC17A9, TOP1MT, CHID1, ABHD17C, MGST1, GPI

Column: BLOOD_BLD-2024-027692-mmc9.xlsx-Zhang_et_al-Unnamed_56
Genes (83): MTARC1, CLEC11A, HYOU1, NPW, LPCAT2, HGF, CPA3, RPN1, DHCR7, HOMER3, ZDHHC24, CAT, TMEM258, NUCB2, STT3A, CLDN10, EAF2, ANKRD18A, RAB27A, MS4A3, VAT1, CST7, SUCNR1, ELANE, DPM3, DIAPH2, GSDMD, ERLIN1, CALR, CHRNB1, MPO, AZU1, UGT3A2, C1QTNF4, MNMIP1, DEFB1, NDUFB9, SERPINB1, SSR3, MGST1, CHID1, SLC75A1, TRH, PRSS57, SRPRB, SRGN, FAH, BEX1, CLEC12A, RAB32, SDF2L1, TNFSF13B, KBTBD11, GPT2, FKBP11, DENND10, EREG, PRSS21, MROH6, GPI, MLC1, CNIH4, FBLN5, NAALADL1, XPOT, RNASE3, RNASEH2C, ALCAM, SND1, PRTN3, SERPINB10, RNASE2, MANF, CTSG, PKP2, ROMO1, P4HB, IL1RAP, AFF2, PDIA4, RNF181, CEACAM4, CEBPE

Column: BLOOD_BLD-2024-027692-mmc9.xlsx-Zhang_et_al-Unnamed_57
Genes (72): SLPI, RPN1, CORO2A, TENT5A, MCU, ANKRD28, DEFB1, LIN7A, MPO, RALGAPA2, ELANE, SLC28A3, SLC36A4, RAB5B, MS4A3, EDEM1, KBTBD11, SUCNR1, RNASE2, CEACAM6, MATN2, SRGN, EREG, MROH6, NTNG2, RNASE3, GCA, OGT, LYST, BPI, AZU1, CEACAM4, PIWIL4, LPCAT2, ZBTB34, WDFY1, SERPINB10, DEFA3, CLEC12A, LENG8, ERLIN1, CDC50A, DEFA1B, DENND3, FBLN5, HNRNPH1, DMXL2, CTSG, S100P, CSF3R, FRMD3, ANKRD18A, FUT4, VSTM1, DEFA4, PRTN3, EDEM3, CLEC11A, RAB27A, SLC22A15, ZNF207, GPI, DSTYK, GYG1, GOLGA8S, FNDC3B, COL17A1, CST7, PCOLCE2, GXYLT2, ATP8B4, SERPINB1

Column: BLOOD_BLD-2024-027692-mmc9.xlsx-Zhang_et_al-Unnamed_58
Genes (53): SLC75A1, QSOX1, HRH2, RECK, HOMER3, ELANE, CEACAM4, MT1F, DEFB1, COLGALT1, LY86, CLEC11A, KIAA0930, MICAL1, NAGA, MS4A3, SERPINB10, COPS7A, CIMAP1B, CTSG, SERPINB8, COMMD8, CCL23, GPI, RAB3D, TFEC, ANXA6, CPM, LYST, P2RY2, AZU1, MS4A6A, NEU4, CSTA, PRTN3, FUOM, ATL3, MGST1, LYZ, RNASE2, DOCK11, SYK, RAB32, MRPL33, IL1RAP, TNFSF13B, MTARC1, MNDA, PRLR, DRC8, ARL8B, PIWIL4, MPO

Column: BLOOD_BLD-2024-027692-mmc9.xlsx-Zhang_et_al-Unnamed_59
Genes (49): MTMR11, EMILIN2, MRPL33, CLEC11A, NEU4, ROGDI, RASSF4, HEXB, COLGALT1, NT5DC2, IL17RA, MPO, SERPINB8, PLAU, FBP1, SLC44A1, ANXA6, GRN, PRLR, CFD, KIAA0930, QSOX1, RECK, ATP6V1A, RNASE2, CPM, SAMHD1, OPN3, SLC75A1, LYZ, SLC8A1, LYST, MT1F, UBP1, NAGA, IL1RAP, P2RY2, ATL3, CSTA, NAIP, RAB3D, CCL23, CIMAP1B, IL6R, FLNA, LY86, UQCC5, MICAL1, HRH2

Column: BLOOD_BLD-2024-027692-mmc9.xlsx-Zhang_et_al-Unnamed_60
Genes (165): SLC75A1, SORT1, CAPN2, TREM1, UBXN11, SCPEP1, IL17RA, MS4A4A, NXPE3, MT1F, S100A9, PGAM1, RELT, GAS7, DIAPH1, SNX27, NISCH, HCK, CPM, CES1, CBFB, PTAFR, CPD, TRIM41, SLC25A24, CPNE2, ACP3, MITF, CENPB, NHERF1, PDXK, ITPK1, CSTA, PMM1, STK11IP, CTSH, ARL8B, MS4A6A, HGS, FGR, TBC1D1, FMN1, CORO2A, CAPG, KIAA0930, LGALS1, ZNF318, GMIP, SHKBP1, HRH2, AGTRAP, QSOX1, ANKRD13D, SHCBP1, IL10RB, FLII, TNFRSF10D, SERPINB8, ARHGDIA, LILRA2, NBEAL2, SLC8A1, IMPDH1, COLGALT1, DPYSL2, ALDH3B1, RASSF4, MYO1F, STXBP2, PLAU, ANKRD13A, STAC3, SFXN3, TCIRG1, IL6R, FBN2, ACTN4, NLRP3, ASGR2, MEGF9, SLC38A12, TMEM170B, CD93, TPP1, REEP4, PTK2B, RETN, LYST, ATP6V1A, RIN1, UBE2Q2, APLP2, TSPO, STAB1, PYCARD, CERT1, PTPN9, NAIP, SRGAP2, BST1, ARHGAP30, PRLR, EIF4E3, IQGAP1, RAB3D, ATL3, BNIP2, ASRGL1, IL13RA1, OAF, SYK, LYZ, EEIG2, FBP1, ARID3B, SLC44A1, TXNDC11, SETD3, ROGDI, KCTD12, SH2B3, GRN, UPK3A, AGTPBP1, FAM120A, FLNA, DENND1A, CXXC1, FAR1, OSBPL11, NEU4, PPT1, EMILIN2, HEXB, AREL1, MTMR11, SIRPA, ARHGAP26, ELF4, CEP55, S100A8, DCP2, NAGA, CD1D, LY86, BLOC1S1, GABARAP, ANXA2, RNASE2, SLCO3A1, ANXA6, ADAM15, RECK, EIF4EBP2, UBP1, IL1RAP, MNDA, RNPEP, TMX4, GLIPR2, MARCO, P2RY2, AOAH, ACTR2, RBM47

Column: BLOOD_BLD-2024-027692-mmc9.xlsx-Zhang_et_al-Unnamed_61
Genes (501): GPSM3, CSGALNACT2, KCTD12, CKAP4, RBPJ, VAMP3, NUAK2, COTL1, GRN, ZDHHC20, GAS7, GBP2, FGR, ATG9A, ELF4, CLEC7A, GPCPD1, CD55, WIPI1, EFHD2, STAB1, IL10RA, TYMP, CLEC4D, PLBD1, FOLR3, NUP214, FURIN, FBP1, MAPK6, TLE3, VAV2, IL1RN, LILRA2, PITPNM1, TMCC3, EVI2B, PTPRE, STARD4, RASGRP4, ATOSB, EMILIN2, SLC11A1, DGAT2, MAFB, SFXN3, S100A11, MKNK1, RIOK3, MPEG1, GAB2, HAVCR2, SIRPB1, VMP1, SAT2, EPB41L3, BCL3, GPBAR1, VSTM1, FCGR1A, PGS1, LIN7A, SLC7A7, PPM1F, LCP2, LGALS8, SLC16A6, PLSCR1, OSCAR, RBM47, LRG1, PTPRC, IL10RB, PSAP, CATSPER1, CFP, PGPEP1, CTBS, MBD6, MAP3K3, GLUL, MYO1G, TLR2, BACH1, ITGAM, SLC9D1, RASSF4, MINK1, PRKAG2, ENTPD1, KLHL2, TRIM8, IRS2, TGFBI, HIF1A, TMEM127, EIF4E3, LYZ, PTAFR, CTDSP1, NAIP, PGD, S100A8, DMXL2, GAA, FLVCR2, PLEC, JDP2, DYSF, ZNF467, KDM7A, ITGA5, UBE2D3, MKRN1, TYROBP, CD86, RNF19B, GNA13, CXCL16, TBK1, CPEB2, HEATR3, GGA1, ARHGEF40, LMTK2, TMEM170B, CD300E, BEST1, CLIP1, DUSP1, NCF1, XKR8, ARRB2, TCN2, DHX34, THBD, IFITM10, DNMBP, CEBPD, REEP4, HCAR3, DOK3, CHP1, RGS2, CLEC4A, EHBP1L1, SULF2, TET2, ATP6V1F, TNFRSF21, TSPO, CPD, FOXO3, CLMN, MOB3A, IFI30, SAMSN1, AGFG1, ARRDC4, NABP1, ZBTB7A, PTK2B, AOAH, SLC31A2, AQP9, ARHGAP26, MEFV, LST1, GK5, BCL6, TRIM7, SPI1, FCGR2A, LGALS2, LRRC25, TNFSF13B, IQSEC1, SNX18, SH3TC1, SIPA1L1, HCK, BNIP2, CD14, UBXN11, BRI3, MTHFR, NAMPT, RNF144B, USP3, CD93, THEMIS2, IFNGR1, ITGB2, TOM1, IL6R, FBXL5, GLTP, UPP1, RHOQ, MAP3K1, ADAM8, CYBB, BST1, MTARC1, TRIM25, CPEB4, MTF1, EAF1, ATP2B1, CHMP4B, CEBPB, MS4A6A, RAB31, HPSE, DPYD, PLEKHO2, PPM1M, CNEP1R1, EVI5, SEMA6B, S100A10, CD300LF, DEF8, VCAN, STX11, CD4, C5AR1, LILRB3, LILRA1, MTMR11, MTMR3, LACTB, TCIRG1, DSC2, MAPK7, CAST, TLR4, FPR1, MYO5A, MNT, SLC15A3, UBE2D1, CR1, PRKACA, TIMP1, LTA4H, CDC42EP3, GABARAP, ASGR2, ULK1, ARFIP1, PLA2G7, ITGAX, RAP2B, ATP6AP2, NUMB, OTUD1, SH3BP2, ADIPOR1, TADA2B, ARID3B, CRTAP, SORT1, YPEL2, FCER1G, RELT, TNFRSF1B, CIMAP1B, PRNP, ADAP2, FOS, GABARAPL1, GNS, ASAH1, KCNQ1, ZNF318, IL13RA1, SECTM1, BCL2L11, FAR1, LRRK2, HECA, NFAM1, AGTPBP1, KYNU, MON1B, PPP1R3B, SOAT1, LYN, KCNE3, LY96, SHKBP1, PRLR, LRP1, LILRA3, AP5B1, GZF1, KIAA0232, MYO9B, FCN1, RASSF5, BASP1, PADI2, FMNL1, TNFAIP2, PILRA, TBL1X, RIN1, CCDC88B, DPEP2, RXRA, SSH1, PI4K2A, SLC6A6, VNN2, IVNS1ABP, ZBTB43, CSF3R, CCDC69, LPCAT1, SMARCD3, CDA, GRINA, CMTM6, WDR26, DSE, APOBEC3A, SGK1, SNX27, NACC2, SPATA13, LILRA5, TMEM167B, GLIPR2, ACP3, CMIP, AGTRAP, IMPDH1, NLRP3, MPP7, ZNF524, SERPINB2, PLAUR, LILRB2, P2RY13, TMEM154, DNASE1L1, SLC43A2, HOMER3, CTDSP2, HLX, NINJ1, GMIP, DNAJC5, GM2A, CASP1, QSOX1, TPD52L2, STXBP2, OGFR, SIGLEC14, PTGER2, SIPA1L2, RFFL, RHOU, SLC9A8, ATP11A, RAB11FIP4, MCL1, SLC26A11, CTSH, DEDD2, IER5, APOBR, CD68, PHC2, MEGF9, BCL2A1, ACSL1, DAZAP2, ATP13A3, PICALM, NCF2, PLEKHB2, AMPD2, RPH3A, RIN3, ANPEP, TNFRSF10D, PTP4A2, CTSS, DENND1A, QPCT, AHR, SCPEP1, FOSL2, CDKN1A, B3GNT5, HK3, S100A12, TNFSF12, FCAR, CD302, SLA, ACSL4, ZFHX3, ZFAND3, AP1S2, ARL8A, CD1D, LGALS3, MIDN, QKI, F5, IRAK3, PANX2, ALOX5, MXD1, ASGR1, ADAM9, CARD16, GLT1D1, SLC2A3, RNASEK, PDE4A, PFKFB3, CBX6, STX3, G0S2, ATP6V1B2, CTSD, ALDH3B1, HBEGF, SULT1A1, EHD4, SLCO3A1, RHOG, METTL9, SLC38A12, FBN2, ARAP1, EVI2A, RBP7, ACOT9, CCNY, ZDHHC7, PELI1, PLXDC2, CYP27A1, CD300C, TDP2, RIT1, KLF4, METTL22, MYO1F, LILRB1, THBS1, FHIP1B, APLP2, ZNF385A, MARCO, LIMK2, MGAT1, OSBPL11, CCR1, KLF11, FFAR2, POR, ZMYND15, MYCL, AGO4, RAB20, SMPDL3A, NAAA, PXN, FGD4, CSTA, S100A9, SNX10, ECE1, CYRIA, KIF13A, CLEC4E, FGL2, FTL, SAT1, SIRPA, SCO2, RNF149, CACUL1, NPEPL1, TREM1, WARS1, SBF2, FXYD6, PDP1, CSF2RA, S100A6, SERPINA1, GCA, PROK2

Column: BLOOD_BLD-2024-027692-mmc9.xlsx-Zhang_et_al-Unnamed_62
Genes (394): ELF4, HK3, CPVL, GAA, STAB1, SCPEP1, TNNT1, KCTD12, NAMPT, ALDH3B1, PLCD1, CRTAP, FPR1, SLC38A12, ZDHHC7, NUP214, S100A9, PLBD1, WARS1, KLF4, SLC30A1, GPCPD1, RAP2B, GNA13, ANPEP, CD1D, HBEGF, RHOG, TFEB, FBP1, ADAP2, PLEKHO2, DMXL2, FCAR, SERPINA1, DSC2, RNF144B, SIPA1L2, GLT1D1, OGFR, CFP, GRN, AGTRAP, MPEG1, TADA2B, MGAT1, FCER1G, PRNP, PNPLA6, ZNF467, PICALM, NABP1, SLC9A8, CSGALNACT2, TNFRSF10D, TMCC3, S100A10, RNF135, S100A12, ARID3B, GNS, CD300LF, STARD4, TNFAIP2, ZBTB7A, CD300E, PTGER2, SGK1, USP3, CTSD, PLEKHB2, CD14, IL10RB, HEATR3, S100A6, FOSL2, VNN2, EPB41L3, UPP1, TNFRSF21, CAST, KLF11, MNT, FGL2, SLC7A7, SLC16A6, GM2A, MAFB, DPEP2, CTSS, PSAP, ATP2B1, MEFV, AP5B1, SMPDL3A, CAPN2, G0S2, TCIRG1, RBM47, EFHD2, DEF8, LGALS2, SLC66A3, NUMB, IL13RA1, ARAP1, TGFBI, GLTP, VAV2, CLEC7A, MOB3A, CCDC69, BACH1, HECA, ENTPD1, TYMP, LILRB3, CDKN1A, CYBB, MKRN1, MARCO, SOAT1, SIRPA, FBXL5, SLC2A6, QKI, SNX10, CMTM6, DNASE1L1, CPEB4, CD68, SLC6A6, RPH3A, ATP6AP2, METTL9, TYROBP, ARRB2, ZMYND15, SLC15A3, SNX30, CCNY, LILRA1, NPEPL1, REEP4, ARRDC4, CLEC4E, APOBR, ULK1, PLA2G7, CEBPB, CPD, LILRB1, PI4K2A, EAF1, VCAN, ADAM9, PPM1M, STXBP2, UBE2D3, F5, AQP9, ZNF385A, CBX6, HCAR3, S100A11, LACTB, LILRA2, SECTM1, MYO1G, ATP11A, AP1S2, PRKAG2, DNAJC5, PDP1, BEST1, RELT, CLEC4A, RAB20, TLE3, RBP7, ZNF524, AMPD2, CD55, TMEM170B, NLRP3, TLR4, CYRIA, SCO2, FCGR1A, LTA4H, NINJ1, IQSEC1, THBD, SIRPB1, TTYH3, CPEB2, GABARAPL1, YPEL2, UBE2D1, ARFIP1, SLC8A1, AGFG1, RIOK3, CLMN, LILRB2, FTL, CD33, MYO9B, RBPJ, S100A8, SLC31A2, CARD16, AOAH, FGD4, RAB31, COTL1, NFAM1, NUAK2, LRRK2, EVI2B, IFNGR1, NAAA, LRRC25, RIN3, RHOQ, FLVCR2, SAT1, METTL22, LILRA3, IL10RA, GBP2, LY96, SLC43A2, CYP27A1, SIPA1L1, SLC9D1, PTP4A2, KCNE3, LRP1, SH3BP2, SAT2, LILRA5, CDC42EP3, ARL8A, CASP1, EVI2A, TNFSF12, PANX2, KCNQ1, ITGA5, ATOSB, DSE, CEBPD, GPBAR1, ASAH1, GGA1, ITGAX, ASCL2, IER5, CATSPER1, POR, TBL1X, THBS1, GRINA, MINK1, PFKFB3, MYCL, MS4A6A, NRIP3, CIMAP1B, DNMBP, RASGRP4, GLIPR2, CDC50A, PPM1F, CD93, PLEC, CD86, OSCAR, TPD52L2, TRIM7, LST1, CDA, MTMR11, FURIN, ITGAM, SSH1, PGPEP1, BRI3, STX11, PITPNM1, ACSL1, PFDN5, GABARAP, NACC2, ASGR2, SNX27, ATP6V1F, RHOU, SMARCD3, JDP2, SLC26A11, CSF2RA, KIF13A, ATP6V1B2, FGR, MXD1, FCGR2A, TOM1, PLSCR1, PRKACA, HCK, RXRA, RASSF4, DPYD, DAZAP2, CHP1, ALOX5, PTK2B, THEMIS2, MALT1, ASGR1, KIAA0232, EEIG2, NCF2, CD4, SGPL1, TMEM167B, SORT1, RNF19B, TMEM127, GPSM3, PDE4A, TRIM8, HAVCR2, CSF3R, IMPDH1, EIF4E3, SAMSN1, CCR1, ITGB2, CTSH, HIF1A, ADAM15, SIGLEC14, C5AR1, CSTA, CXCL16, IFI30, EMILIN2, BCL2A1, GZF1, LPCAT1, LYZ, SLC2A3, PXN, RNASEK, UBXN11, QPCT, PLXDC2, SNX18, KDM7A, TNFRSF1B, APOBEC3A, SULF2, KYNU, ZFHX3, CTSB, VAMP3, PILRA, TIMP1, APLP2, CHN2, BST1, TCN2, ATP13A3, TSPO, ZFYVE16, SPI1, RIT1, ARHGAP26, SLC11A1, TRIM25, PTAFR, AGTPBP1, MAPK7, FCN1, TREM1, TLR2, EHD4, SEMA6B, MYO1F, LGALS3, DENND1A

Column: BLOOD_BLD-2024-027692-mmc9.xlsx-Zhang_et_al-Unnamed_63
Genes (96): SOAT1, FCN1, USP3, KCNQ1, MNT, TCIRG1, POR, SLC11A1, SH3BP2, OSCAR, SLC2A3, ZBTB7A, PRKAG2, IL13RA1, EAF1, CPD, DENND1A, MEFV, RHOU, AGTPBP1, QSOX1, SLC38A12, ATP13A3, ZBTB43, CSTA, ARRB2, SORT1, SIRPB1, OSBPL11, HIF1A, OAF, S100A8, CCDC88B, CD1D, CPEB2, MEGF9, ARID3B, IL17RA, TADA2B, MTF1, TRIM25, RBM47, MYO5A, GK5, EHD4, TNFRSF10D, CSF2RA, TREM1, PLBD1, TBL1X, CES1, STAB1, FBXL5, TMEM127, TLE3, GPCPD1, CHP1, CD300LF, PLEC, ARL8A, SIRPA, RAB31, DAZAP2, PLCD1, APOBR, NCF2, TOM1, ARHGAP26, VCAN, FBP1, MAP3K1, PTK2B, FMN1, KLHL2, SCPEP1, KCTD12, KDM7A, LILRB3, PXN, PTAFR, S100A9, DGKZ, ASGR2, FBN2, RASGRP4, IL10RA, ZDHHC7, CBX6, TMEM170B, PPTC7, SAT2, LYZ, GZF1, GRN, FAR1, UPP1

Column: BLOOD_BLD-2024-027692-mmc9.xlsx-Zhang_et_al-Unnamed_64
Genes (307): CD55, TNFRSF10D, PADI4, PLEC, RPH3A, ATP6V0D1, GLTP, LILRB3, FFAR2, RIT1, CERT1, CD1D, IL10RA, DHX34, CSF2RA, FGL2, ASAH1, TRIM7, LGALS1, SLC6A6, EEIG2, NBEAL2, WDR26, S100A8, SMPDL3A, HBEGF, CCDC88B, NFAM1, DGAT2, MEGF9, GM2A, ARHGAP30, NHERF1, COTL1, SMARCD3, FGD4, CAST, GLT1D1, MNDA, SLC38A12, CTSD, RIN3, ZBTB7A, SNX18, CDA, ZDHHC7, SH3BP2, NAIP, SLC31A2, SLC9A8, PPM1M, EIF4E3, ITGAM, EVI2B, CKAP4, AGTRAP, LRRC25, LRRK2, CAPN2, FOLR3, TNFAIP2, PGS1, RAP2B, MPEG1, RHOG, PROK2, ATP11A, ACP3, UBE2D1, P2RX4, DMXL2, OGFR, ADAM15, SIPA1L2, IVNS1ABP, NCF2, NINJ1, USP3, ALDH3B1, GLIPR2, DNAJC5, PGD, ADAM9, TMEM170B, LILRA2, GK5, KYNU, LILRB2, SERPINB2, ALOX5, DOK3, RIOK3, KDM7A, TYROBP, NUAK2, THBS1, SCO2, PLBD1, SLCO3A1, AGFG1, AGTPBP1, PSTPIP1, SCPEP1, LGALS8, UPP1, RRP12, SAMSN1, TYMP, OSCAR, S100A10, CD14, MTMR11, STAB1, RBP7, QPCT, LILRA5, CTSS, IL17RA, HCK, TMEM71, FCAR, ATP6AP2, NAMPT, ACSS2, PTAFR, MAST3, SIGLEC14, NPEPL1, MYO1G, MS4A6A, GCA, PLEKHO2, BRI3, CPD, TCIRG1, PADI2, TLR4, LYZ, QSOX1, PSAP, RAB3D, CLEC7A, FBXL5, STX3, OAF, PRLR, RNF139, RAB31, PRKACA, FCGR1A, LPGAT1, ACSL1, ZNF467, TLE3, PTK2B, IMPDH1, MYO1F, FLVCR2, EFHD2, TRIM25, SLC7A7, ZNF106, PLCD1, CCDC69, SORT1, KIF13A, STXBP2, MEFV, BCL2A1, DAZAP2, S100A9, TOM1, CFP, IRAK3, AP5B1, LIN7A, KCNQ1, SERPINA1, KCTD12, UBR4, S100A6, KCNE3, AOAH, RIN1, APLP2, SLC11A1, FBN2, FGR, IQGAP1, GMIP, HIF1A, GPCPD1, PRKAG2, BASP1, MTARC1, ATP6V1B2, TLR2, ARL8A, SLC15A3, LST1, CCR1, OSBPL11, BNIP2, SIPA1L1, ARAP1, SAT2, DENND1A, RASGRP4, METTL22, EAF1, ARHGAP26, CHP1, MYCL, MXD1, CDC42EP3, NACC2, VCAN, EHD4, MTMR3, FXYD6, FBP1, JDP2, SNX10, ENTPD1, PXN, CLEC4D, CES1, CSGALNACT2, STX11, FURIN, METTL9, ITGB2, FAR1, TMEM167B, LGALS3, CR1, SOAT1, RBM47, HK3, LILRA3, ARRB2, IL10RB, LACTB, AP1S2, SNX27, MNT, CSTA, GNS, ADAP2, VSTM1, HLX, ANPEP, FTL, GAS7, RXRA, CBX6, S100A12, GRN, IL1RAP, CTSH, TMEM127, IQSEC1, SULT1A1, SLC16A6, SPI1, NUP214, NLRP3, ASGR1, ATOSB, PGPEP1, ULK1, TREM1, CYBB, ASGR2, SIRPB1, PRNP, SLC2A3, ARID3B, MTF1, MYO5A, OTUD1, PLD1, CPEB2, DYSF, CD300LF, PILRA, APOBR, PDP1, BST1, SHKBP1, TSPO, CD93, ARRDC4, FPR1, SIRPA, RHOU, F5, STX1A, PDXK, KIAA0232, EVI2A, FCN1, CSF3R, RETN, CD68, SPG21, MAP3K1

Column: BLOOD_BLD-2024-027692-mmc9.xlsx-Zhang_et_al-Unnamed_65
Genes (299): BST1, HK3, TBC1D8B, ORM1, TTC38, ANXA3, GIN1, PLCL2, ALAS1, COX7A1, TEX10, CHRFAM7A, CUEDC1, CAMK2G, FGD4, ZNF354B, CFI, PGLYRP1, MSRB1, SSPN, CHIT1, NUMBL, ZNF408, TBX15, ZNF649, VPS9D1, SEPTIN8, TBC1D8, EXOSC4, TFF3, SLC36A4, TBKBP1, RAB18, EHD1, NFYC, CCDC88B, KIF6, PPM1B, FRAT2, CRY1, DEFA3, NCF4, LRRC40, RAPGEF2, CDADC1, LGI4, TMEM71, LPGAT1, RAB31, KBTBD7, ADRB2, PADI4, CAMP, FOLR3, LYSMD4, P2RY13, CYSTM1, TRPV4, NSUN2, PRPF18, CAP1, AKT3, PLSCR4, FCGR1A, MID1IP1, SYNE1, IFITM10, NUDT16, PPL, KLF5, HLX, HP, INPP1, CA13, RFX8, FZD4, DHRS9, RIOK3, BCL2L15, LRRN1, CYBB, AZIN1, ORMDL2, VMA12, FAM167B, GPR173, B9D2, ANKRD18A, LEMD3, RETN, PPP2R5A, DACH1, ALOX5, FBXO8, LCN2, STK40, TSPAN2, STXBP1, SLC35G1, DPH3, DDX43, RAB40C, SRA1, RNF19B, CLTCL1, KREMEN1, SAMSN1, MR1, TRMT6, IL17D, PNPLA2, TBC1D10A, TAGAP, IKZF1, B4GALT5, S100A12, CRISP3, VEZF1, SLC2A8, GPR84, HFE, ENPP4, AGTR1, ABCA13, LRG1, ALOX5AP, MMP8, SHB, BPI, SIX1, GFI1, ERMN, FAM174A, EMB, ARG1, IVNS1ABP, PRRX2, CITED2, IRX2, LEMD2, OLR1, CXCL1, EFCAB5, SLC39A13, CDA, BASP1, OLFM4, FYCO1, DUSP6, VEPH1, STOM, ITGAM, MROH6, FAM217B, NCF1, CEACAM1, TSPO, MYL6, FBXO9, GRPEL1, ZNF804A, TRIQK, CEACAM3, AFG2B, MGAM, CLEC4E, CDC42EP1, PLBD1, DLC1, SYT15, CAB39, VCPKMT, TMEM223, SPATC1, RAB27A, GYS1, TLR4, HSD11B1, CUBN, SERTAD4, GCA, NEDD1, VSIG10, INHBA, MARCKS, PLCL1, ANKAR, TMEM164, JAK2, BCL2A1, PTAFR, CEACAM21, NHSL2, TTI1, CPNE3, DNAH10, GYG1, LTB4R, HCRTR2, BRD8, FFAR2, SNX16, PODN, SVIL, LARP4B, NMD3, JAM2, RGL4, SPSB2, ASPA, RHBDD1, PI3, SLC12A7, PTX3, PRDM5, HCAR3, MNDA, HCAR2, POGLUT1, SIX2, YTHDF3, FLOT2, HTRA3, GPX3, NTNG2, SIRPB1, MTHFS, ZNF44, HYAL3, TMTC3, FCGR3B, UTP23, NUP214, S100P, TACSTD2, ZNF561, PYGL, S100A8, DCAF8, ZNF256, ERRFI1, NLRC4, PRUNE2, CEBPE, LTF, CLEC4D, TMEM154, PADI2, TCN1, MMP25, CEACAM8, COL17A1, MED29, PRELP, TATDN2, IER3, CCDC126, C3AR1, S100A9, SAXO4, CHI3L1, PSTPIP1, FCHSD1, GLT1D1, TRAPPC6B, UBLCP1, RBBP9, CKAP4, EIF1AD, DRC10, IRS2, TPRG1L, KDM6A, BIN3, TMEM229B, CCDC125, TNPO2, PLEKHO2, ZNF211, FCAR, ADSS2, BMPR1A, STX3, GSR, ANKRD46, VSTM1, AP5B1, IL18RAP, P4HA2, BPIFB4, PROK2, FXYD1, CYP4F3, GJB6, ADAMTS14, MMP9, IL1RN, ZFYVE16, SNX7

Column: BLOOD_BLD-2024-027692-mmc9.xlsx-Zhang_et_al-Unnamed_66
Genes (357): SLC66A3, ALOX5, OGFR, PPM1M, CD86, TNFRSF1B, RASGEF1B, MAPKAPK3, SYNGR2, EHD4, CD300E, PDPK1, FMNL1, TYROBP, TIMP1, FLVCR2, YPEL2, SIGLEC10, KLF11, RNF145, TMTC1, GBP5, PDP1, SLC8A1, CAMSAP1, TMCC3, ITGAL, SRGAP2, ZNF296, IFI30, CYTIP, PRKACA, KIAA0513, OCEL1, CD300C, NCF2, MTSS1, CPEB2, MFSD12, SERPINA1, DENND3, CHST7, SLC7A7, LILRB2, TNF, CD300LF, UNC119, NBEAL2, SEC14L1, LYN, TLR4, PLCD1, TUT7, RNASEK, NLRP3, TCN2, SIDT2, PDE4A, P2RY13, ZRSR2, RAB24, PPM1N, HIGD2A, JDP2, PPCDC, B4GALT5, NAGK, CD48, RIPK2, STARD4, G0S2, CXCL16, SLC16A3, KDM1B, ESRRA, CCR1, GCH1, SNX30, PTGER2, LILRB3, SPOPL, ARHGAP30, LRRC25, POU2F2, OSBPL11, NBPF10, RAPGEF1, RYK, FAM53B, MYO1G, CD68, MAPK7, FOXO3, KNDC1, TRIM8, ASCL2, BEST1, AP2A1, RHOG, STXBP2, L3MBTL3, PHTF2, S100A11, PSAP, GABARAP, ST3GAL5, MYO5A, FCN1, CACUL1, ZDHHC1, HEG1, SMAP2, KCNMA1, IFITM3, NFKBIZ, MEFV, DEF8, SFMBT2, SNX9, IRF2BPL, PCGF5, IL10RA, SIGIRR, SLC43A2, SLC26A11, ATP11A, LPAR6, NFAM1, PITPNM1, PFKFB3, NPC2, IER5, LPCAT1, TXNIP, FCGR3A, PLEKHA2, NACC2, ARFIP1, ACSL1, SNX18, ANKDD1A, CKB, BACH1, LYST, ZFAND5, FTH1, LMO2, MBD2, RNF141, IFITM2, CHCHD10, PWWP2B, RPH3A, SH3BP2, FGL2, C5AR2, ARAP1, NCOR2, DENND6A, MGAT1, SCO2, TIAM1, LILRB1, VAV2, TBXAS1, TCIRG1, FZD1, RNF13, EVI2B, TMEM127, DOCK5, RHOC, LILRA1, HEATR3, ULK1, IQSEC1, FAM117B, NOTCH2, HCAR3, NUAK2, GNG2, CDH23, PTP4A2, PNPLA6, EMILIN2, DAZAP2, MYO9B, CDKN1C, SMPDL3A, FCGR2A, FTL, SLC31A2, FGD4, MPC1, PLEKHO2, APH1B, PSEN1, SPI1, MNT, LILRA3, SLC11A1, NAMPT, CLEC7A, VMO1, NINJ1, GRINA, ITGAX, GPBAR1, PPFIBP2, LYPD2, FAM110A, METRNL, WARS1, APOBEC3A, FGD2, ATOSB, COTL1, CDC42EP3, LFNG, REL, BRI3, SECTM1, AGPAT3, TYMP, MPEG1, PILRA, BCL2L11, RXRA, CMTM6, C5AR1, ATP2B1, RRAS, ZBTB7A, GPR137B, TTYH3, SLC2A6, ABR, SLC15A3, POR, MYD88, ZDHHC7, DPEP2, RHOQ, GBP2, HES4, RELT, KIF1B, GRK6, LILRA5, ULK2, FGR, SLC9A8, BID, ZMYND15, LCP2, CSK, PAPSS2, MLX, HSBP1, TREX1, SAT1, CYRIA, MAP3K1, DEDD2, DMXL2, SIPA1L2, CHST2, HCK, MKRN1, THEMIS2, ASAH1, SELPLG, NAAA, PRKAG2, RASSF5, ZNF703, SIPA1L1, TBC1D8, MS4A7, ITSN1, PPM1F, PABPC4, CDC42SE1, ZDHHC18, STX11, PTPRJ, PTGES, ADAP2, CSF1R, SH3BP1, HECA, NUMB, SAMSN1, GNA13, AMPD2, DNMBP, GMIP, UBE2D1, MAP3K3, NEURL1, KYNU, TMC6, CNEP1R1, CD4, SCGB3A1, CCM2, BCL2A1, MXI1, TMEM191C, MSR1, CARD16, EHBP1L1, SLC16A6, HK3, FCER1G, DNAJC5, WDFY1, IMPDH1, SLC6A6, RNF149, PTP4A3, TCF7L2, RGS19, ABI3, ACOT9, MTF1, CASP1, PTPN6, LST1, RAB11FIP4, ARRDC3, MYO1F, ARRB2, SERTAD3, SCIMP, MARCO, RIN3, DNASE1L1, SORT1, STK10, GNS, RAP2B, ASGR1, LRRK2, CD83, TNFRSF14, UPP1, GGA1, EPB41L3, CHST15, ARHGEF3, CFP, CTSS, RGS2, MAFB, AIF1, RNF144B

Column: BLOOD_BLD-2024-027692-mmc9.xlsx-Zhang_et_al-Unnamed_67
Genes (44): HOMER3, ANKRD18A, AZU1, CHRNB1, PRSS57, RAB27A, P2RY2, CTSG, GPI, C1QTNF4, SERPINB10, NAALADL1, KBTBD11, MTARC1, SLC22A15, MGST1, TRH, DEFB1, CCL23, TFEC, CEACAM4, TNFSF13B, PIWIL4, PRAM1, ERLIN1, RAB32, VAT1, LYST, CLDN10, MS4A3, CST7, EREG, MNMIP1, IL1RAP, CLEC11A, PRTN3, CALR, SLC75A1, TMEM205, PKP2, ELANE, AREG, HGF, MPO

Column: BLOOD_BLD-2024-027692-mmc9.xlsx-Zhang_et_al-Unnamed_68
Genes (26): PARVG, MPO, BRI3BP, GPT2, COMMD8, SACS, DOCK11, AK4, NUDT8, NREP, CSF1R, P2RY2, SERPINB8, DHTKD1, CHAMP1, ATP13A1, IL6R, KIAA0930, COLGALT1, ATP6V1A, HRH2, KBTBD11, ESYT2, TOP1MT, BLTP2, FLT3

Column: BLOOD_BLD-2024-027692-mmc9.xlsx-Zhang_et_al-Unnamed_69
Genes (38): DOCK11, IL6R, AZU1, PIWIL4, CCL23, ARL8B, MGST1, PRTN3, CSF1R, ATL3, SERPINB8, MRPL33, NAIP, CTSG, LYZ, KIAA0930, MPO, CD84, CLEC11A, PLAU, ARRDC1, QSOX1, SLC75A1, P2RY2, COLGALT1, LYST, AREG, KBTBD11, ATP13A1, HRH2, TFEC, MTARC1, TNFSF13B, ELANE, HOMER3, IL1RAP, CEACAM4, MICAL1

Column: BLOOD_BLD-2024-027692-mmc9.xlsx-Zhang_et_al-Unnamed_70
Genes (111): TNFRSF4, SATB1, LUC7L3, AVL9, CYTH4, TES, DDX17, SH3BP1, DNMT3A, VEZT, CCDC141, MAML3, CLNK, KMT2E, NHLRC3, ZMYM2, ZNF827, GPR82, MEF2A, RFX3, TRIB2, DZIP3, MED13L, AKAP11, RUNX2, TTN, DNMT3B, ZKSCAN1, S100PBP, DDIT4, DENND11, GOLGA8B, ZSCAN30, ATP10A, CLSTN3, ADD1, BRD10, GOLGA8A, ZNHIT6, RUNX3, LASP1NB, DYRK2, XYLT1, ICA1L, ZNF793, TNRC6B, TNFRSF18, RAB11FIP4, BAZ2B, ZBTB37, TOX2, NYNRIN, RAP1GAP2, SLC33A1, CYSLTR1, RCOR3, WDFY2, ELMOD2, HSH2D, OGA, CLN8, AGO1, EPHB6, SACM1L, NEGR1, SOX4, ZSCAN2, ZMIZ1, ARL5B, DENND6B, ACY3, ITGB7, NPTX2, OSBPL3, DCAF5, MEX3B, PTH1R, FRYL, TRAM2, DIDO1, ABCB1, HECTD1, PDE7A, CABIN1, TUT4, KCNMB4, RBM4, PGPEP1, USP49, MN1, TRH, ERMP1, MTSS2, FXYD7, ARID2, ITGA4, SRGAP3, KDM5B, FNBP1, RAMP1, EFHC1, TRAF5, NOTCH1, DYNC1LI2, ATAD2B, SPINK2, ATP6V1H, ERV3-1, TOX, MACF1, ANKRD44

Column: BLOOD_BLD-2024-027692-mmc9.xlsx-Zhang_et_al-Unnamed_71
Genes (22): BCL2, SDK2, TMIGD2, COMMD8, DTX4, CACNB4, PDE7A, S100Z, CPED1, DHTKD1, DENND6B, NREP, NXT2, FLT3, UBL7, GPT2, ACY3, GAPT, NUDT8, SPNS3, RUNX2, IRF8

Column: BLOOD_BLD-2024-027692-mmc9.xlsx-Zhang_et_al-Unnamed_72
Genes (111): VAMP1, BLNK, ATAD2B, ACYP2, SHD, MCOLN2, KCTD5, CACNB4, IL3RA, CYB561A3, UVRAG, PREX1, COBLL1, SLC15A4, CPED1, LILRB4, P2RY14, PIP5K1A, MIDEAS, DNAJC1, GGA2, SMIM14, NXT2, MTMR1, ADAM19, PLD4, LDLRAD4, IRF7, CYSLTR1, CYTH4, IRF8, ZNF791, FCHSD2, ITM2C, BCL11A, STAMBPL1, SPNS3, PACC1, ARID3A, CD2AP, ANTXR2, NADK, PIK3AP1, RUFY3, LIMD1, LPXN, RPS6KA4, STX7, LSP1, CCDC50, MPZL1, SCRN1, AP1S3, NIBAN3, TNNI2, EPHB1, SH2D3C, RALGAPA2, BCAR3, GIT2, LGMN, KCNK10, PLAC8, NGFR, KCNK17, MOB1B, SCT, PPM1K, ALDH2, RUNX2, FLNB, ZDHHC17, SNAP29, CLN8, IGFLR1, SASH3, RAB11FIP1, GAPT, SEL1L3, RAP1GAP2, SLC9A7, IFNAR2, TEP1, WDFY4, SEC61A2, MDFIC, GXYLT2, PPM1J, CARD11, PFKFB2, SFT2D2, PROC, OAZ2, MAPKAPK2, SETD7, PI4KA, PLP2, DTX4, RNASE6, NUDT17, PALD1, FAABTP, KDM2B, CIB2, SPIB, ARHGAP1, ERP29, SLC7A6, ACBD5, APP, HS3ST1

Column: BLOOD_BLD-2024-027692-mmc9.xlsx-Zhang_et_al-Unnamed_73
Genes (133): LRRC58, KNTC1, SPNS3, IGLL1, EIF4A3, MMS22L, MELK, RAD51AP1, SVIP, ASF1B, CCNE2, RAP1GAP2, RAB11FIP1, ATAD2, PRMT7, TP53I11, PREX1, POLD3, SKA3, GAPT, BRI3BP, ATAD5, DMC1, SIVA1, ITM2C, MAST3, ARPC5L, CHAF1A, TCF19, UBR7, NIBAN3, GINS2, SASH3, BRIP1, SHD, PIGX, N4BP2, PI4KA, MAPKAPK2, LRRC45, LIG1, RAD9A, POGLUT3, DNAJC1, SEC61A2, FBXO5, TBC1D2B, CCSAP, MYBL2, MCM10, LDLRAD4, FAM111B, DGKZ, MND1, CACNB4, SDK2, ICMT, ZNF367, BRCA2, LRP8, SFT2D2, IRF8, IFI27L1, GXYLT2, FLNB, LGMN, E2F7, IMPA2, MIDEAS, GGA2, CIB2, DDX11, FIGNL1, PDGFC, TOPBP1, TIMELESS, PROC, WDR76, TNNI2, PCNA, NXT2, LRRC26, E2F1, CLSPN, CCDC50, ARHGAP4, CDC6, RUNX2, CDC7, SMC3, STAMBPL1, MAP1A, CHAMP1, RBBP8, STIL, DTL, CDC45, POLE, MASTL, SNAP29, CDCA7, PSMC3IP, WASF1, SLC20A1, BCAR3, USP1, NREP, SCT, KCTD5, WWOX, RUFY3, DTX4, FCHSD2, PIK3AP1, NHERF1, SEL1L3, BLNK, TMIGD2, POLQ, XRCC2, CENPP, CHAF1B, TTC3, HELLS, BLM, DIAPH3, FANCA, KDM2B, ORC6, HERC5, TYMS, DNA2, PALD1

Column: BLOOD_BLD-2024-027692-mmc9.xlsx-Zhang_et_al-Unnamed_74
Genes (259): DIAPH3, KCNK10, CSF2RB, MELK, MICB, ARHGAP11A, SHD, MDFIC, ZNF384, UGCG, PBRM1, WDFY4, FLNB, CDYL, H1-1, SPIB, H2AC13, PLP2, CEP152, MAPKAPK2, NTAN1, NFATC2IP, TMEM39B, IDH3A, TACC1, FCHSD2, STIL, ARHGAP11B, PPP1R14B, KIFC1, MYL12B, UBR7, DDX11, TYMS, FAABTP, NUF2, MKI67, GCHFR, NCAPH, PHTF2, TTF1, RNF4, H4C14, ZWINT, DDA1, IRF8, PROC, TACC3, CCDC50, IGFLR1, TRPT1, RAD9A, CDKN2C, GGNBP2, SPAG5, DYNC2I2, NUSAP1, PI4KA, H2AC12, STMN1, SMC3, LILRB4, SCAF11, FBXO5, NUDT22, USF2, FAM111B, CDC6, PACSIN1, H2AC20, PRC1, ARPC5L, ANLN, CCSAP, DTX4, HERC5, SEPHS1, CYTH4, LRRC26, SLC15A4, KDM2B, CD47, PALD1, BLNK, PTPRS, SYS1, BUD13, MYBL2, MPHOSPH9, PIN1, HELLS, TMPO, H3C10, SVIP, WASF1, ATAD5, CRYM, SKP2, N4BP2, VAMP1, CEP78, LGMN, E2F7, UVRAG, CIB2, MASTL, SERHL2, TMUB1, SGSM3, CACNB4, LTK, CCDC167, H1-5, SRP14, ERP29, H3C11, SUZ12, PIAS3, JADE1, CDC7, UBE2A, H4C5, SCN9A, ZDHHC12, DNAJC1, USF1, TP53I13, LMF2, POLD3, ATAD2, NCAPG2, SKA1, E2F8, NCAPH2, CENPN, FCRLA, BLM, ALDH7A1, MXD3, TNNI2, H2AC14, LMNB1, SIN3A, KCTD5, HERPUD1, CKS1B, HYI, STAG1, OTULINL, ASF1B, KIF22, EPHB1, H3C8, CEP55, SKA3, SLC2A4RG, TMEM109, ARHGAP33, PCNA, SMPD3, GAPT, RNASE6, SF3B2, PLD4, MAST3, H3C4, STX7, CLEC4C, NADK, NUP85, ARHGAP4, SPNS3, MTMR1, NDC80, ACOT7, DCPS, ESCO2, H2AC4, ST14, TUBGCP3, H3C12, CARD11, SEL1L3, H2AC16, GGH, SPC25, SLC1A4, NIBAN3, H3C7, IL3RA, IL18R1, SCT, CLSPN, SEC61B, WDR62, DTX2, CMC2, LIG1, GXYLT2, RAB11FIP1, SNRNP25, STAMBPL1, IL16, TGFBI, RAD51AP1, CDK2AP2, LILRA4, KIF23, FOXN2, SAP130, SFT2D2, SHCBP1, SIVA1, CD2AP, CDCA5, BRIP1, BRCA2, PLAC8, CTSV, RPS6KA4, IFT25, CYB561A3, AMIGO2, IRF7, TTF2, SLC20A1, H2BC13, ITM2C, BUB1B, INCENP, POLQ, MND1, GGA2, NFYA, PREX1, SETD1A, KNTC1, EIF4A3, H2AC17, NCAPG, VEGFB, NUDT17, LDLRAD4, MFGE8, H4C3, PRKCD, RBBP8, H3C2, UCP2, MPPE1, KIF11, TM9SF2, PACC1, RBL1, CRIP1, MCOLN2, ZCCHC8, BRI3BP, APP
